Paper: PMC3799496
Gene lists read by software from the paper's tables and supplementary files (Rummagene). Names were converted to human gene symbols, whatever the organism studied; row order is not kept.

Column: emmm0005-1431-SD3.xls-Table_S3-Unnamed_4
Caption: on a denaturing gel. The band corresponding to RBM10–RNA complexes was excised (Supporting Information **Fig S1**)
Genes (304): LIMD2 SYNJ1 LRRC73 DICER1 DUSP4 ASAP2 PSKH1 P3H3 TWF1 TMEM150A ZCCHC12 CAMK2B PLD1 SPCS3 RBP5 CIB2 PRTG NUPR1 CREB5 ZDHHC22 CCND1 VAMP5 TNRC6A MTLN CLOCK PGLYRP1 MAP6 MAP7 IGSF21 GREM2 ACTR3C GRP ABHD11 CR2 NIBAN1 ERO1A ETV4 DPM3 GDF1 GFOD1 CTXN1 OBSL1 F3 SLC2A3 JOSD2 ERGIC2 TAFA5 EYA1 PTPRD FHIP2A LDLR BEX1 CNFN SPDYC HDAC5 TMEM121 TFPI D2HGDH CPEB3 CARMIL2 PPIH CFD RECQL4 NTS RECK SLC43A1 ECEL1 USP19 PORCN ANLN U2AF2 SCN1B LIN28B CEMIP2 HLA-DOB CDS1 ADGRB2 SLC4A4 LCOR PON2 PLPPR3 SPRYD4 UBL4B SYNDIG1L NAP1L3 PBXIP1 JPH3 MOSPD2 POLR2L S1PR1 RAB36 PDE3B SLC20A2 GALNT7 AP3B2 NMB TBCD ZMYND11 CHIC1 RBM10 FNDC3B SHMT2 CD2AP MICA MC1R DPYSL4 SFXN2 SGMS2 TRNAU1AP ITGA2 GNB1L MMP2 INHBB RTKN ITGA4 TNFRSF12A PRPF39 HECTD2 MGAT4A DYNLT1 IMPA2 SVBP RORA ABCB6 FOXD4 DCAKD SCN9A VLDLR WDR17 IFITM2 SEMA3C SGK3 PTPRCAP AP2A2 EML2 PTBP2 TP53 GFPT1 INA MYBL1 PAQR6 DNAJB9 TGFBR2 BEGAIN ADAP1 TPCN1 CORO1A WEE1 NKIRAS1 SFRP5 ACSS1 S100A16 ILK TMCC1 CCND2 LAMP3 ACER2 PSMD2 GLI3 GINM1 GLYCTK AKAP11 AKR1A1 RBM12 ADCYAP1R1 ZBTB4 RBBP9 HMBOX1 TMEM245 PHTF2 CLEC11A CD164 REEP3 GLCE MYO1C SLC16A9 KATNAL1 TMEM163 UTP6 HOXA7 BAALC BMPR2 BTG2 LOC728392 PACS2 IRF2 KLHL28 CDKN1A NCEH1 GOLGA8A MAN2A1 WASHC4 TGFBR3 HDAC4 GPHA2 ERGIC1 FZD6 GPSM3 GALNT3 ZNF367 ENPP5 NIPSNAP3B CDCA8 CEACAM19 ZNF512 ACVR2B EIF5A2 CACNB4 ZNF726 TBKBP1 FYCO1 ATG7 IGFBP7 MEOX1 ITGA6 POU6F2 CYBRD1 GPD1 MPZL3 PNMT SEMA3A OLIG1 NR1H2 LY6G6D MTG1 VHLL ETV5 C8orf44-SGK3 NRP1 PIERCE1 WNK2 ROBO2 MYH15 ERAP2 GALNT6 OTUD4 LHB ITPR3 UHMK1 DLEU7 PPP1R27 MAD1L1 WTIP GREB1L RUFY2 LIPH APEH OSTM1 HEG1 SPOPL SLC13A3 NPEPL1 CDKN1B COL27A1 LRRN3 MIGA1 ANK2 PGM2L1 PRTN3 NR6A1 RNF157 GET1 HBQ1 REV3L STYX CPNE1 NHLRC3 HMGA2 RHBDD2 SAT1 H4C1 CASP7 DYNLT2B SHTN1 TMEM64 INTS10 TLR3 THUMPD1 MICB ANKIB1 DOK3 ACAA1 HAT1 ID2 TRIM71 ANXA1 STMN3 RRM2 BTN3A1 GPR137C RBM5 PITHD1 EFCAB14 CIMAP2 GOLGA8B FAM209B CLK2 KIF5B NCAM1 TMEM123 AKR1B1 DRD4 BDKRB2 ATXN1

Column: emmm0005-1431-SD4.xls-Table_S4-Unnamed_3
Caption: on a denaturing gel. The band corresponding to RBM10–RNA complexes was excised (Supporting Information **Fig S1**)
Genes (340): PHACTR2 PSMG1 IFT122 IGSF3 SENP3 EYA4 DDHD1 BPTF OSBPL6 CUX1 CREB3L4 PPFIBP1 SFXN2 SBF1 CTC1 PTPMT1 CDC16 IFT27 CZIB ACLY ELK1 SLC25A19 SLC30A6 TRAIP PLOD2 ITGA6 CLSTN1 INSIG1 KTN1 MTRES1 PARP11 RSAD1 WDR33 DIP2A PNPLA8 CASK KIF1B ASAP2 PIMREG ACACA TMEM63B UFD1 COQ7 PLEKHM2 CREBBP ZKSCAN5 PLD3 WNK2 SMARCA1 LSM14B DTNB TRIM33 TERF1 NOL8 RBM5 OGDH STRADA BRCC3 ZDHHC16 EPC1 CLK2 EDRF1 RIMKLB FHOD3 IFI27L1 GTSE1 ST7 HDAC1 DGKZ UBN1 RAD51AP1 NUMB PLD1 ACP1 MICAL3 MARK2 SEMA4F MED31 FLOT1 SFI1 ATP11A SAT2 PUF60 TRIQK PCBP2 SAMD4B ELMOD3 COPS6 SYNRG HTRA2 CASP8 CTSC PAF1 VARS2 CD46 NSL1 C1orf52 PIGN LETMD1 PDHA1 MEGF8 LTAP1 SUPT20H VCL PITPNB TRIM28 SLC9A5 BCOR TLCD3A TMEM126B PLEKHA1 NRCAM DSC2 PUSL1 PHYKPL CCDC92 TMEM106C FANCA POMT1 BTBD9 VCF1 GUK1 AZIN1 SDR39U1 SLIT2 ZNF207 IMPA1 ISOC2 SNX15 AXIN1 UBXN11 FECH CEP63 PTBP2 ATP6V1C2 MON2 MPV17 INPP1 DNMT3B LRRC45 STAU2 TTLL3 TJP1 MPHOSPH9 MPRIP SVIL RWDD1 SYNGR2 TRIM65 EIF4H KSR1 KIAA0586 TOR2A PACSIN2 BECN1 TMEM98 SYNE2 MORF4L2 TRIM41 SNAPC4 SPTAN1 ZFAND6 MTMR14 TRIM16 USP54 CERT1 RFESD DGKH PARD3 RTN4 TSC2 CSNK2A1 MYCBP2 SCML1 MTG1 TIMELESS DNM1L HSF2 MAP4K4 PRRC2B CADPS2 CUTC PCNT SHMT1 PNISR CSAD ZSCAN18 PPDPF ZNF268 SMC5 ARHGEF1 DMPK CD47 ZNF263 SAT1 PPP1R35 AKAP13 HIPK3 NQO2 DALRD3 OCRL CHTOP GRIPAP1 ZFYVE21 AFMID CRTC1 MYO1B CFAP68 MPP1 UBE2G2 ANKRD6 RNF41 NR2C2 SMARCD1 CRAMP1 FASTK THOC5 FBXW11 CUL1 ASNS CAPRIN2 ACSS1 CLCN6 PABPC4 USF2 ATG16L1 ZNF227 SLC43A1 SMTN ZNF213 PTPRS DONSON DBF4B BRD8 CALD1 SLC38A10 AFF3 EXOC7 ZRANB2 PPP3CC NDUFAF5 SEC24B VPS26C ALAS1 UPP1 PTPN18 GOLGB1 MYBL1 GAB1 MRPL33 CELF1 ZNF182 GALE RALY LTBP4 NPNT DHX30 EXO1 TNRC6A ENTREP3 SRSF10 GCDH KLHL13 ZSWIM8 ARFGAP2 CEP290 TNIK TIMM17B MADD R3HDM1 WNK1 KDM6A ZNF641 FGFR3 ADCY6 DLST FOXN3 POLDIP3 MTA1 ZNF655 INPPL1 CEP78 PPP2R5D CCP110 COMTD1 KCTD17 RHBDD2 MFF RNF34 KNSTRN MTX3 CASP9 LENG8 TRIM35 TBC1D7 CARD19 FOXM1 CFAP119 FAM131A EPB41L2 CENPN GOLGA4 MKS1 PPIP5K1 HNRNPM SLC8B1 TM2D3 TCEAL9 AHI1 EIF4G1 HCFC1R1 ENOSF1 PHKA2 APP HDHD5 TBX3 ACOT9 NCOR2 SIRT7 APLP2 SPIDR CARS1 ZNF749 STRN3 SMPD4 ZNF273 SUN2 PFKP ZNF221 PHF14 TOMM40L ACADVL ATP7B PCK2 SCRIB ORMDL1 IRAK4 YIPF1 TLK2 TPD52L2
